Paper: PMC13242588
Gene lists read by software from the paper's tables and supplementary files (Rummagene). Names were converted to human gene symbols, whatever the organism studied; row order is not kept.

Column: sj-xlsx-4-cix-10.1177_11769351261451845.xlsx-Sheet1-Supplementary_Table_3_scRNA_diffGene
Genes (332): BAG3 LY86 COL5A1 SERPINE1 PLD4 COL6A3 PDGFC ADAMDEC1 IRF8 LILRB4 HLA-DMB APOE HLA-DQB2 BGN TPST1 G0S2 CTSH PLTP TNFSF15 F13A1 PLXDC2 IL4I1 MILR1 CPNE5 CLEC5A CD300E HAVCR2 RASSF4 CDH11 MGP TMEM176B SERPINF1 CD163 SLC1A3 CCDC80 CAMK1 PDPN CXCL14 CSF3R DAB2 TNFAIP6 CST3 DCN CYBB LAIR1 SULF1 FZD1 RNASE1 TREM1 FZD2 VCAN CTSK TAMALIN COL14A1 APCDD1 ECM1 LTBP2 DGAT2 OLFML3 EBI3 EREG NRP1 TFEC SOD3 ANKRD35 ACKR3 MS4A4A CD83 COL1A1 DAPK1 SH3PXD2B KLF4 PID1 CTSB MPEG1 LRG1 LOXL3 OLFML2B IL26 TMEM86A COL5A2 SIGLEC12 FN1 RETN FSTL3 NNMT PLAU CSF2 SERPING1 C1QA PXDC1 CTSD ANGPTL2 HLA-DOA INHBA SLCO2B1 SIGLEC1 SLC15A3 LIPA COL12A1 SCX COL1A2 THBS1 RARRES2 TMEM51 TMEM158 IFI30 TGFBI CLEC11A MYLK CCL3 MFAP2 SPHK1 SIGLEC9 MAFB PTGDS SLC25A37 CD300C NXN CSF1R BMP4 CXCL3 NDN CXCR2 CD68 ASGR1 PLA2G7 CD209 SCIMP PDK4 SDS CXCL10 TLR10 CD40 PRKAR2B FOXF1 IL17A ARHGAP22 FBN1 CXCL2 MERTK VASN MSR1 GAL3ST4 RAB42 ZNF385A CFAP54 IDO1 VMO1 HLA-DRB1 FPR1 LAMP3 EMILIN1 NSG1 GPNMB COL6A2 CCN1 FRMD4A AKAP12 MMP23B OLR1 CRYAB HBD ACP5 TGM2 DNASE1L3 PCOLCE KCTD12 FSTL1 HBEGF MS4A6A C2 HTRA1 APOC1 GEM MRC1 IL10 MMP19 LTBP1 ITGA9 FCN1 CYBRD1 CCL24 SLC27A1 SNAI1 HLA-DPB1 VSIG4 TREM2 SLC16A10 FBP1 CLEC10A STAB1 CYP27A1 PMP22 CTSZ MMP2 HLA-DPA1 MMP12 LYZ GNB4 IFIT3 FPR3 HLA-DQB1 PROCR CPNE8 SLC8A1 FOXRED2 NRGN CLIC2 TMEM176A CIBAR1 NRP2 P2RY6 CDK14 AEBP1 CCN2 ENPP2 HIC1 CSF2RA KYNU EPB41L3 TCF21 LILRB5 LILRB1 MXRA5 EDIL3 SLAMF8 ADAP2 CTSL SLC37A2 SPP1 HK3 BCAT1 PLAT CPVL SIRPA EFEMP2 SDC2 C1QC CACNA2D4 KRT86 FOLR2 FERMT2 TTYH3 FBLN1 PSAP CD14 C1S PPP1R14A MXRA8 SEMA6B SIGLEC7 TSPAN4 SDC3 ENG TSPAN33 CD36 KHDRBS3 NEXN MRC2 CD74 CD163L1 EMID1 LRMDA CARD9 MMP9 LRP1 VNN2 LUM CCL2 CD33 P2RX7 A2M ARMCX1 WNT2B SEMA7A HLA-DQA1 CMTM2 FAM20C FBLN2 MRAS C1R LOXL2 COL3A1 BNC2 C1QB CD1C RTN1 FILIP1L CD4 NRG1 MS4A7 GUCY1B1 HMOX1 FSCN1 ZP3 C1orf54 IGFBP5 CD86 SLC7A7 FAM20A CD1D HSD17B14 TLR7 MMP11 HLA-DRB5 CALHM6 EMILIN2 CMKLR1 HLA-DRA PDLIM4 C11orf96 PDGFRA B3GNT7 F3 CDA STAC3 MFAP4 TTYH2 LGMN MYO7A IGFBP6 THY1 GPR84 C3 KCNMA1 AXL TIMP1 RAB3IL1 RNASE6 FCGR3B CXCL9
